Gene lists read by software from the paper's tables and supplementary files (Rummagene). Names were converted to human gene symbols, whatever the organism studied; row order is not kept.

Genes (2359): AAK1 ABCA1 ABCA7 ABHD14B ABHD17A ABHD2 ABHD3 ABHD5 ABI1 ABI3 ABLIM1 ABR ABTB1 ACAA1 ACADVL ACAP1 ACAP2 ACER3 ACOT9 ACOX1 ACSL1 ACSL4 ACTB ACTG1 ACTN4 ACTR2 ACTR3 ADA2 ADAM10 ADAM17 ADAM8 ADAP1 ADAP2 ADAR ADCY7 ADD1 ADGRE2 ADGRE5 ADM ADPGK ADPRM ADRB2 ADRM1 ADTRP AFF1 AFF4 AFTPH AGFG1 AGO2 AGO4 AGTPBP1 AGTRAP AHCTF1 AHNAK AHR AIF1 AK5 AKAP13 AKIRIN2 AKNA ALDH2 ALDH3B1 ALKBH7 ALOX5 ALOX5AP ALPK1 AMPD2 ANAPC16 ANK3 ANKHD1 ANKRD13A ANKRD13D ANKRD28 ANKRD44 ANKRD49 ANKRD55 ANP32A ANP32B ANPEP ANTXR2 ANXA1 ANXA2 ANXA2R ANXA4 ANXA5 AOAH AP1G1 AP1S2 AP2A1 AP2M1 AP2S1 AP3B1 AP3M2 AP5B1 APAF1 APBA2 APBB1IP APC APEX1 APLP2 APMAP APOBEC3A APOBEC3C APOBEC3G APOBR APOL6 APRT AQP3 AQP9 ARAP1 ARAP2 ARF1 ARF3 ARF4 ARF6 ARFGAP3 ARFIP1 ARHGAP25 ARHGAP26 ARHGAP27 ARHGAP30 ARHGAP4 ARHGAP9 ARHGDIA ARHGEF10 ARHGEF2 ARHGEF40 ARID1A ARID3A ARID4A ARID4B ARID5B ARIH1 ARL4A ARL5B ARL8A ARL8B ARMH1 ARPC1B ARPC2 ARPC3 ARPC4 ARPC5 ARRB1 ARRB2 ARRDC2 ARRDC3 ASAH1 ASAP1 ASGR1 ASPH ASXL1 ATF3 ATF4 ATF7IP2 ATG16L2 ATG2A ATG3 ATG7 ATM ATOSB ATOX1 ATP11A ATP13A3 ATP1B3 ATP2B1 ATP2B4 ATP5F1B ATP5MC2 ATP5MG ATP5PO ATP6AP1 ATP6V0A1 ATP6V0B ATP6V0C ATP6V0D1 ATP6V0E1 ATP6V0E2 ATP6V1A ATP6V1B2 ATP6V1D ATP6V1E1 ATP6V1F ATXN1 ATXN7L3B AZI2 AZIN1 B2M B4GALT1 B4GALT5 BACH1 BACH2 BAG6 BASP1 BAX BAZ1A BAZ2A BAZ2B BBC3 BCAS2 BCAS4 BCL11A BCL11B BCL2 BCL2A1 BCL2L11 BCL3 BCL6 BEST1 BEX2 BEX3 BEX4 BEX5 BHLHE40 BICD2 BID BIN1 BIN2 BIRC3 BIRC6 BLOC1S1 BLOC1S4 BLOC1S6 BLTP1 BLTP3B BLVRA BLVRB BMAL1 BMP2K BNIP2 BNIP3L BOD1L1 BRD2 BRD4 BRI3 BSG BST1 BST2 BTF3 BTG1 BTG2 BTG3 BTK BTN2A1 BTN2A2 BUD31 BZW1 C11orf21 C12orf57 C12orf75 C19orf38 C19orf53 C1GALT1 C1QBP C1orf162 C1orf21 C20orf204 C3AR1 C5AR1 C6orf62 C9orf72 CACUL1 CALHM6 CALM2 CALML4 CALR CAMK1 CAMK1D CAMK4 CAMKK2 CANX CAP1 CAPG CAPN2 CAPNS1 CAPZA1 CAPZA2 CAPZB CARD16 CARD8 CARS2 CASP1 CASP4 CASP8 CAST CAT CBFA2T3 CBL CBX5 CCDC50 CCDC59 CCDC66 CCDC69 CCDC71L CCDC88A CCDC88B CCL20 CCL3 CCL3L1 CCL4 CCL4L2 CCL5 CCNG2 CCNK CCNL1 CCNY CCPG1 CCR1 CCR7 CCRL2 CD14 CD163 CD164 CD2 CD247 CD27 CD28 CD300A CD300E CD300LF CD302 CD33 CD36 CD3D CD3E CD3G CD40LG CD44 CD46 CD5 CD53 CD55 CD58 CD6 CD63 CD68 CD7 CD74 CD79B CD82 CD83 CD86 CD8A CD8B CD93 CD96 CD99 CDA CDC37L1 CDC42 CDC42EP2 CDC42EP3 CDC42SE1 CDC50A CDK19 CDK2AP2 CDKN1A CDKN1C CDS2 CDV3 CEBPA CEBPB CEBPD CELF1 CELF2 CENPC CEP170 CEP63 CERT1 CFAP36 CFAP68 CFD CFL1 CFLAR CFP CGAS CHD1 CHD3 CHD4 CHD9 CHIC2 CHMP1A CHMP1B CHMP2A CHMP2B CHMP4B CHMP5 CHMP7 CHP1 CHST11 CHST12 CHST15 CIAO2A CIITA CIMAP1B CIRBP CITED2 CKAP4 CKLF CLEC12A CLEC2D CLEC4A CLEC4E CLEC7A CLIC1 CLIC4 CLIP1 CLK1 CLNS1A CLTA CLTC CMC1 CMIP CMPK2 CMTM3 CMTM6 CMTM8 CNN2 CNPY3 COLGALT1 COMMD6 COMT COP1 COPA COPE CORO1A CORO1C CORO7 COTL1 COX17 COX4I1 COX5A COX6C COX7A2L COX7C COX8A COXFA4L3 CPD CPEB2 CPEB4 CPPED1 CPQ CPVL CR1 CREB5 CREBBP CREBZF CREG1 CRIP1 CRK CRTAP CRTC3 CSF1R CSF2RA CSF2RB CSF3R CSGALNACT1 CSGALNACT2 CSK CSNK1A1 CSNK1D CSRNP1 CST3 CST7 CSTA CSTB CSTF2T CTBP2 CTBS CTDSP1 CTNNA1 CTNNB1 CTSA CTSB CTSC CTSD CTSH CTSS CTSW CTSZ CUTA CUX1 CWC25 CWF19L2 CX3CR1 CXCL16 CXCL2 CXCL3 CXCL8 CXCR2 CXCR4 CXXC5 CYB5D1 CYB5R3 CYB5R4 CYBA CYBB CYBC1 CYC1 CYFIP1 CYP1B1 CYP51A1 CYRIA CYRIB CYSTM1 CYTH4 CYTIP DAPK1 DAPP1 DAZAP2 DBI DBNL DCP2 DDAH2 DDIT4 DDT DDX18 DDX24 DDX3X DDX5 DDX60 DDX60L DECR1 DEF8 DEK DENND10 DENND2D DENND3 DENND4A DENND4B DENND5A DGKA DGLUCY DHRS3 DHRS7 DIAPH1 DIAPH2 DICER1 DMXL2 DNAAF1 DNAJA1 DNAJB6 DNAJC1 DNAJC13 DNAJC19 DNAJC3 DNAJC5 DNM2 DNPH1 DNTTIP1 DOCK11 DOCK2 DOCK5 DOCK8 DOK2 DOK3 DOT1L DPYD DPYSL2 DRAM1 DRAP1 DSE DSTN DTX3L DUSP1 DUSP2 DUSP22 DUSP3 DUSP5 DUSP6 DYNC1H1 DYNC1LI1 DYNLL1 DYRK1A DYRK2 DYSF E2F3 EAF1 EAF2 EBPL ECE1 EEF1A1 EEF1B2 EEF1D EEF1G EEF2 EEIG1 EEIG2 EFHD2 EFR3A EGLN1 EGR1 EGR3 EHBP1L1 EHD1 EIF1B EIF2AK2 EIF2S3 EIF3A EIF3D EIF3E EIF3F EIF3G EIF3H EIF3K EIF3L EIF3M EIF4A1 EIF4A2 EIF4B EIF4E EIF4E3 EIF4EBP1 EIF4EBP2 EIF4G2 EIF4G3 EIF5 ELF1 ELL ELL2 ELOB ELOVL5 EMC3 EMD EMILIN2 EMP3 ENTPD1 ENY2 EP300 EPB41 EPB41L3 EPHB6 EPHX2 EPN1 EPS15 EPSTI1 ERBIN EREG ERGIC1 ERICH1 ERN1 ERP29 ERP44 ERV3-1 ESF1 ETF1 ETS1 ETS2 ETV3 ETV6 EVI2A EVI2B EVI5 EVL EWSR1 EXOC1 EXOC6 EZR F11R F13A1 F5 FAM110A FAM120A FAM50A FAM53B FAM53C FAM89B FAM8A1 FAM91A1 FAR1 FAS FAU FBL FBLN5 FBRS FBXL5 FBXO32 FBXW5 FBXW7 FCER1G FCGR1A FCGR2A FCGR3A FCGR3B FCGRT FCHO2 FCMR FCN1 FEM1C FERMT3 FES FFAR2 FGD2 FGD4 FGFBP2 FGL2 FGR FHIT FKBP15 FKBP1A FKBP8 FLI1 FLII FLNA FLOT1 FLOT2 FLT3LG FMNL1 FMR1 FNBP1 FNDC3B FNIP1 FNIP2 FOLR3 FOS FOSB FOSL2 FOXN2 FOXO3 FOXP1 FPR1 FPR2 FRAT1 FRAT2 FRMD4B FRY FTH1 FTL FUS G0S2 G6PD GAB2 GAB3 GABARAP GABARAPL1 GADD45B GAK GALNT1 GAPDH GAPT GARRE1 GAS7 GASK1B GBP1 GBP2 GBP3 GBP5 GCA GCC2 GCH1 GCNT4 GDI2 GET3 GIMAP1 GIMAP2 GIMAP4 GIMAP5 GIMAP7 GIT2 GK GLA GLIPR1 GLIPR2 GLRX GLT1D1 GLUL GLYR1 GMIP GNA13 GNAI2 GNAI3 GNAQ GNB1 GNB2 GNB4 GNG10 GNG2 GNG5 GNLY GNS GOLGB1 GOLM2 GPBAR1 GPCPD1 GPR171 GPR18 GPR65 GPR84 GRB2 GRINA GRIPAP1 GRK2 GRK3 GRN GSAP GSE1 GSK3B GSN GSR GSTM3 GSTO1 GSTP1 GTF2I GTPBP1 GTPBP2 GUK1 GYG1 GYPC GZMA GZMB GZMH H1-2 H1-3 H3-3A H3-3B H4C3 HACD4 HAPSTR1 HAVCR2 HAX1 HCAR2 HCAR3 HCK HCLS1 HDAC9 HDGF HDLBP HEBP2 HECA HELB HELZ HELZ2 HERC5 HERPUD1 HES1 HES4 HEXB HEXIM1 HHEX HIF1A HINT1 HIPK1 HIPK3 HIVEP1 HK3 HLA-A HLA-B HLA-C HLA-DMA HLA-DMB HLA-DPA1 HLA-DPB1 HLA-DQA1 HLA-DQA2 HLA-DQB1 HLA-DRA HLA-DRB1 HLA-DRB5 HLA-E HLA-F HM13 HMGB2 HMGCS1 HMGN1 HMOX1 HNMT HNRNPA1 HNRNPA1L3 HNRNPA2B1 HNRNPA3 HNRNPC HNRNPD HNRNPDL HNRNPU HOOK3 HOPX HRH2 HSBP1 HSBP1L1 HSD17B11 HSH2D HSP90AA1 HSP90B1 HSPA1A HSPA1B HSPA5 HSPA6 HSPH1 HVCN1 HYCC2 ICAM1 ICOS ID2 ID3 IDH2 IDI1 IDS IER2 IER3 IER5 IER5L IFI16 IFI27L2 IFI30 IFI35 IFI44 IFI44L IFI6 IFIH1 IFIT1 IFIT2 IFIT3 IFIT5 IFITM2 IFITM3 IFNAR2 IFNGR1 IFNGR2 IFRD1 IFT38 IGF2R IGFBP7 IGSF6 IKBIP IKZF1 IL10RA IL10RB IL13RA1 IL16 IL17RA IL18 IL1A IL1B IL1RN IL32 IL6R IL6ST IL7R ILK IMP3 IMPA2 IMPDH1 INPP4B INPP5D INPPL1 INSIG1 INTS6 IPCEF1 IPMK IQGAP1 IQGAP2 IQSEC1 IRAG2 IRAK1 IRAK3 IRF1 IRF2 IRF2BP2 IRF5 IRF7 IRF8 IRF9 IRGQ IRS2 ISCU ISG15 IST1 ITCH ITGA4 ITGA5 ITGA6 ITGAL ITGAM ITGAX ITGB1 ITGB2 ITK ITM2A ITM2B ITPK1 ITPKB ITPR2 ITPRID2 ITPRIP ITPRIPL2 ITSN2 IVNS1ABP JAK2 JAML JARID2 JAZF1 JDP2 JMJD1C JMJD6 JPT1 JUN JUNB JUND JUP KATNBL1 KCNE3 KCNJ2 KCTD12 KDELR2 KDM1B KDM2A KDM4B KDM6A KDM6B KIAA0232 KIAA0319L KIAA0513 KIAA0930 KIDINS220 KIF13A KIF1B KIF5B KLF10 KLF2 KLF4 KLF6 KLHL18 KLHL36 KLRB1 KLRD1 KLRG1 KLRK1 KMT2C KMT2D KPNA4 KPNB1 KRR1 KRT10 KRT72 KYNU LACTB LAIR1 LAMP1 LAMP2 LAMTOR1 LAMTOR2 LAMTOR4 LAP3 LAPTM4A LAPTM5 LASP1 LAT LAT2 LATS2 LBH LBR LCK LCOR LCP1 LCP2 LDHB LDLR LDLRAP1 LEF1 LEPROT LEPROTL1 LETMD1 LFNG LGALS1 LGALS2 LGALS3 LGALS9 LILRA1 LILRA2 LILRA5 LILRA6 LILRB1 LILRB2 LILRB3 LILRB4 LIMD2 LIME1 LIMK2 LIMS1 LINS1 LITAF LMNA LMNB1 LMO2 LMO4 LONRF1 LPAR2 LPCAT1 LPCAT2 LPGAT1 LPP LRCH4 LRP1 LRP10 LRPAP1 LRRC25 LRRFIP1 LRRFIP2 LRRK2 LSM5 LSP1 LST1 LTA4H LTB LTBP3 LTBR LUC7L3 LY6E LY86 LY96 LYAR LYL1 LYN LYPLA1 LYST LYZ M6PR MACF1 MACROH2A1 MAF MAFB MAFF MAFG MAL MAML2 MAN1A1 MAN2A2 MAN2B1 MANBA MAP1LC3B MAP2K3 MAP3K1 MAP3K11 MAP3K2 MAP3K20 MAP3K3 MAP3K5 MAP3K8 MAP7D1 MAPK1 MAPK14 MAPK1IP1L MAPK6 MAPKAPK2 MAPKAPK3 MARCKS MARK2 MARK3 MAST3 MATK MBD2 MBD6 MBOAT7 MBP MCL1 MCOLN1 MCTP1 MCTP2 MCUB MDM2 ME2 MED13 MED13L MED25 MED29 MEF2A MEF2C MEF2D MEFV MEGF9 METRNL METTL9 MFSD1 MGAT1 MGAT4A MGRN1 MGST1 MIA2 MICAL1 MICAL2 MICU1 MID1IP1 MIDEAS MIDN MIEN1 MIF MIS18BP1 MKNK1 MKNK2 MKRN1 MLKL MLLT3 MMP28 MNDA MOB1A MOB3A MON1B MORF4L2 MOSPD2 MPEG1 MPHOSPH8 MPP1 MRPL28 MRPL50 MRPL57 MRPS33 MS4A4A MS4A6A MS4A7 MSL1 MSL3 MSN MSRB1 MT-ATP6 MT-CO1 MT-CYB MT-ND2 MT-ND3 MT-ND4 MT-ND5 MT-ND6 MT2A MTCH1 MTDH MTERF4 MTF1 MTHFD2 MTMR10 MTMR3 MTMR6 MTPN MTRFR MTSS1 MTX1 MVP MX1 MX2 MXD1 MXD4 MYADM MYBL1 MYC MYD88 MYDGF MYH9 MYL12B MYL6 MYO15B MYO1F MYO1G MYO5A MYO9B MYOF MZT2A MZT2B N4BP1 NAA16 NAA38 NAA50 NAAA NABP1 NACA NACC2 NADK NAGA NAGK NAIP NAMPT NAP1L4 NAPA NBDY NBEAL2 NBN NBPF14 NBPF19 NCF1 NCF2 NCF4 NCK2 NCKAP1L NCOA1 NCOA2 NCOA4 NCOA7 NCOR1 NCOR2 NDE1 NDEL1 NDFIP1 NDUFA12 NDUFB11 NDUFB3 NDUFC1 NDUFS5 NEDD9 NELL2 NEU1 NFAM1 NFAT5 NFE2 NFE2L2 NFIL3 NFKB1 NFKB2 NFKBIA NFKBIB NFKBID NFKBIE NFKBIZ NGRN NHERF1 NHP2 NHSL2 NIBAN1 NICOL1 NIN NINJ1 NIPBL NKG7 NLRP3 NMI NOD2 NOG NOP10 NOP53 NOSIP NOTCH1 NOTCH2 NPC2 NPEPPS NPL NPM1 NPTN NQO2 NR3C1 NR4A1 NR4A2 NR4A3 NRBF2 NRDC NRGN NSA2 NSFL1C NSMAF NSMCE1 NT5C2 NT5C3A NUB1 NUCB2 NUCKS1 NUCLEOLIN NUDCD3 NUDT16 NUMB NUP214 NUP58 NXF1 OAS1 OAS2 OAS3 OASL OAZ1 OAZ2 OBSCN OCIAD2 OGA OGDH OGFR OGFRL1 OLR1 ORAI2 ORMDL1 OS9 OSBPL11 OSBPL2 OSBPL8 OSCAR OSM OST4 OSTF1 OTUD1 OXNAD1 OXSR1 P2RX1 P2RX4 P2RX7 P2RY10 P2RY13 P4HB PA2G4 PACSIN2 PAK1 PAK2 PANK2 PAPOLA PARP10 PARP12 PARP14 PARP4 PARP8 PARP9 PARVG PASK PATL1 PAXX PBX2 PCBP1 PCED1B PCF11 PCMT1 PCYT1A PDCD4 PDCD6IP PDE3B PDE4B PDE7A PDIA3 PDIA6 PDK1 PDLIM2 PDLIM5 PDLIM7 PDPK1 PDXK PEA15 PEBP1 PECAM1 PELI1 PELI2 PFDN5 PFKFB3 PFN1 PGAM1 PGD PGK1 PGLS PGM2L1 PHACTR1 PHACTR2 PHC2 PHF11 PHF20L1 PHF21A PHIP PHLDA1 PHLDA2 PHPT1 PHTF2 PIAS1 PICALM PIEZO1 PIK3AP1 PIK3CG PIK3IP1 PIK3R5 PILRA PIM1 PIM2 PIM3 PIP4P2 PITPNA PITPNC1 PJA2 PKM PKN1 PKN2 PLAGL2 PLAUR PLBD1 PLCB2 PLEC PLEK PLEKHA1 PLEKHA2 PLEKHB1 PLEKHB2 PLEKHF2 PLEKHM1 PLEKHO1 PLEKHO2 PLIN2 PLIN3 PLP2 PLSCR1 PLXDC2 PLXNB2 PLXNC1 PLXND1 PMAIP1 PML PNN PNP PNPLA6 PNPLA8 PNPT1 PNRC1 POLD4 POLR2A POLR2J3 POMP POU2F2 PPA1 PPCDC PPIF PPM1A PPM1F PPP1CA PPP1CB PPP1R10 PPP1R12A PPP1R12C PPP1R15A PPP1R15B PPP1R18 PPP1R2 PPP1R9B PPP2CA PPP2R2A PPP2R5A PPP3CA PPP3R1 PPP4C PPP4R1 PPT1 PRAM1 PRCP PRDM1 PRDX1 PRDX2 PRDX5 PRDX6 PRELID1 PREX1 PRF1 PRH1 PRKACA PRKACB PRKAG2 PRKAR1A PRKCA PRKCB PRKCD PRKCH PRKD2 PRMT2 PRMT2IP PRNP PROK2 PRR13 PRR14L PRR7 PSAP PSEN1 PSIP1 PSMA4 PSMA6 PSMA7 PSMB10 PSMB2 PSMB3 PSMB6 PSMB8 PSMB9 PSMD4 PSME1 PSME2 PSTPIP1 PSTPIP2 PTAFR PTBP3 PTEN PTGER2 PTGER4 PTGS2 PTK2B PTMA PTP4A2 PTPN12 PTPN18 PTPN2 PTPN6 PTPRC PTPRE PTPRJ PTTG1IP PTX3 PURB PXN PYCARD PYGL QKI QPCT QSOX1 RAB10 RAB11FIP1 RAB18 RAB1A RAB1B RAB21 RAB24 RAB27A RAB2A RAB31 RAB32 RAB37 RAB3D RAB5C RAB5IF RAB7A RAB8A RAB8B RABGAP1L RABGEF1 RAC1 RAC2 RACK1 RAF1 RALB RALBP1 RALGAPA2 RALGDS RALGPS2 RAP1A RAP1B RAP1GAP2 RAP2B RAP2C RAPGEF1 RAPGEF2 RAPGEF6 RARA RASA2 RASGEF1B RASGRP1 RASGRP4 RASSF1 RASSF2 RASSF3 RASSF4 RASSF5 RB1 RB1CC1 RBBP6 RBBP8 RBCK1 RBIS RBM39 RBM43 RBM47 RBM5 RBMS1 RBMX RBP7 RBPJ RBX1 RC3H1 RCAN3 RCBTB2 RCOR1 RCSD1 REEP5 REL RELB RELT RER1 RESF1 RETREG1 REXO2 RFLNB RGCC RGL2 RGS1 RGS10 RGS18 RGS19 RGS2 RHBDF2 RHEB RHOA RHOB RHOC RHOG RHOH RHOQ RHOT1 RIC3 RICTOR RIGI RILPL2 RIN2 RIN3 RIOK3 RIPK2 RIT1 RLF RLIM RNASE2 RNASE6 RNASEK RNF13 RNF130 RNF141 RNF144B RNF149 RNF157 RNF166 RNF169 RNF181 RNF19A RNF19B RNF213 RNF216 RNF24 RNH1 RNMT RNPEP ROCK1 RP2 RPGR RPL10 RPL10A RPL11 RPL12 RPL13 RPL13A RPL14 RPL15 RPL17 RPL18 RPL18A RPL19 RPL21 RPL22 RPL23 RPL23A RPL24 RPL26 RPL27 RPL27A RPL28 RPL29 RPL3 RPL30 RPL31 RPL32 RPL34 RPL35 RPL35A RPL36 RPL36A RPL36AL RPL37 RPL37A RPL38 RPL39 RPL4 RPL41 RPL5 RPL6 RPL7 RPL7A RPL8 RPL9 RPLP0 RPLP1 RPLP2 RPN1 RPS10 RPS11 RPS12 RPS13 RPS14 RPS15 RPS15A RPS16 RPS17 RPS18 RPS19 RPS2 RPS20 RPS21 RPS23 RPS24 RPS25 RPS26 RPS27 RPS27A RPS28 RPS29 RPS3 RPS3A RPS4X RPS5 RPS6 RPS6KA1 RPS6KA3 RPS7 RPS8 RPS9 RPSA RRAGC RRAS RRBP1 RRP12 RSAD2 RSL1D1 RSL24D1 RTF2 RTN3 RTN4 RUNX3 RXRA RYBP S100A10 S100A11 S100A12 S100A4 S100A6 S100A8 S100A9 S1PR1 SAMD4A SAMD4B SAMD9 SAMD9L SAMHD1 SAMSN1 SAP30BP SARAF SASH3 SAT1 SATB1 SBDS SBF2 SC5D SCAF11 SCARB2 SCIMP SCLT1 SCML1 SCML4 SCO2 SCP2 SCPEP1 SDCBP SEC11A SEC11C SEC14L1 SEC22B SEC31A SEC61A1 SEC61B SEC61G SEC62 SECTM1 SELENOH SELENOM SELENOS SELENOT SELPLG SEMA4A SEPTIN1 SEPTIN2 SEPTIN6 SERF2 SERINC1 SERINC5 SERPINA1 SERPINB1 SERPINB6 SERPINB8 SERPINB9 SERTAD1 SESN3 SESTD1 SETX SF1 SFI1 SFT2D1 SFT2D2 SFXN1 SGK1 SGTB SH2B3 SH2D3C SH3BGRL SH3BGRL3 SH3BP1 SH3BP2 SH3BP5 SH3GLB1 SH3KBP1 SH3YL1 SHFL SHISA5 SHKBP1 SHOC2 SHTN1 SIDT2 SIGLEC1 SIGLEC10 SIGLEC14 SIK3 SINHCAF SIPA1 SIPA1L1 SIRPA SIRPB1 SIRPG SIRT2 SKAP1 SKAP2 SKIL SKP1 SLA SLAMF7 SLC11A1 SLC12A9 SLC15A3 SLC15A4 SLC16A3 SLC16A6 SLC20A1 SLC24A4 SLC25A24 SLC25A37 SLC25A45 SLC27A3 SLC2A6 SLC31A2 SLC38A1 SLC38A10 SLC43A2 SLC43A3 SLC44A2 SLC6A6 SLC71A2 SLC75A1 SLC7A5 SLC7A6 SLC7A7 SLC8A1 SLC9A8 SLCO3A1 SLK SLMAP SLU7 SMAP2 SMCHD1 SMCO4 SMDT1 SMG1 SMG7 SMIM14 SMIM26 SMS SNAI1 SNAP23 SNN SNRPD2 SNRPF SNRPN SNX10 SNX18 SNX2 SNX27 SNX3 SNX6 SOCS3 SOD1 SOD2 SORL1 SORT1 SOS1 SOS2 SOX4 SP1 SP100 SP110 SP3 SPAG9 SPAST SPATS2L SPCS2 SPCS3 SPECC1 SPEN SPG11 SPG21 SPI1 SPN SPOCK2 SPON2 SPOPL SPPL2A SPTBN1 SPTLC2 SQOR SQSTM1 SRA1 SRGAP2 SRGAP2B SRGAP2C SRGN SRP14 SRP19 SRPK2 SRRM2 SRSF3 SRSF8 SSBP4 SSH2 SSR1 SSR2 SSR3 ST13 ST3GAL5 ST8SIA4 STAB1 STAG2 STAT1 STAT2 STAT6 STEAP4 STK10 STK17A STK38L STK40 STMN3 STMP1 STOM STX10 STX11 STX3 STX4 STX7 STXBP2 STXBP3 SULF2 SULT1A1 SUPT3H SUPT4H1 SUPT6H SUSD3 SUSD6 SVIL SVIP SWAP70 SYK SYNE1 SYNE2 SYNGR2 TAB2 TACC1 TAGAP TAGLN2 TALDO1 TAMALIN TANK TAOK1 TAOK3 TAP1 TAP2 TAPBP TASL TAX1BP1 TBC1D1 TBC1D4 TBC1D9 TBCB TBK1 TBL1X TBXAS1 TC2N TCEA3 TCF25 TCF4 TCF7 TCF7L2 TCIRG1 TDP2 TECR TENT5A TENT5C TES TESC TESPA1 TET2 TET3 TFE3 TFEB TFEC TGFB1 TGFBI TGFBR2 TGOLN2 THAP5 THAP7 THEM4 THEMIS2 THOC3 THUMPD1 TICAM1 TIMM8B TIMP1 TIMP2 TIPARP TJP2 TKT TLE3 TLE4 TLE5 TLN1 TLR1 TLR2 TLR4 TLR6 TLR8 TM9SF2 TMA7 TMBIM1 TMBIM4 TMBIM6 TMED5 TMEM106B TMEM127 TMEM131 TMEM140 TMEM14B TMEM154 TMEM165 TMEM167A TMEM167B TMEM170B TMEM176B TMEM204 TMEM205 TMEM238 TMEM243 TMEM33 TMEM43 TMEM50A TMEM63A TMEM88 TMIGD2 TMOD3 TMT1A TMUB2 TMX4 TNF TNFAIP2 TNFAIP3 TNFAIP6 TNFRSF10B TNFRSF1A TNFRSF1B TNFRSF25 TNFSF10 TNFSF13 TNFSF13B TNFSF14 TNIP1 TNRC18 TNRC6C TOM1 TOMM20 TOMM7 TOP1 TOR1AIP1 TP53INP2 TPD52L2 TPI1 TPM3 TPM4 TPP1 TPP2 TPST2 TPT1 TRA2A TRABD2A TRAF3IP3 TRAFD1 TRANK1 TRAPPC1 TRAPPC5 TRAT1 TREM1 TRIB1 TRIM22 TRIM25 TRIM33 TRIM38 TRIM56 TRIM69 TRIM8 TRIOBP TRIP12 TRMT10C TSC22D2 TSC22D3 TSC22D4 TSEN34 TSHZ2 TSPO TSTD1 TTC14 TTC3 TTC7A TTN TTYH3 TUBA1A TUBA1B TUBA1C TUBB4B TUT4 TUT7 TWF2 TXK TXN TXNDC17 TXNIP TXNRD1 TYK2 TYMP TYROBP TZMP1 U2AF1L4 UBA1 UBA52 UBAP1 UBC UBE2A UBE2D1 UBE2D2 UBE2D3 UBE2J1 UBE2L3 UBE2L6 UBE2R2 UBE2S UBE2W UBE2Z UBN1 UBR2 UBXN1 UBXN11 UBXN4 ULK1 UNC119 UNC13D UNC93B1 UPP1 UQCRB UQCRC1 UQCRH USP15 USP18 USP25 USP3 USP32 USP4 USP8 UTRN UVRAG UXT VAMP3 VAMP5 VAMP8 VASP VAV1 VAV3 VCAN VCL VCP VCPIP1 VEGFA VIM VMP1 VNN2 VPS13C VPS26A VPS29 VPS37B VPS4B VSIR WAC WARS1 WAS WASHC2C WASHC4 WBP2 WDFY1 WDFY2 WDFY3 WDR1 WDR11 WDR26 WDR83OS WIPF1 WIPF2 WNK1 WSB1 WTAP WWC3 WWP2 XAF1 XBP1 XIAP XPO6 XRN1 YBX3 YIPF3 YME1L1 YPEL5 YTHDF3 YWHAB YWHAE YWHAH YWHAQ YWHAZ YY1AP1 ZBP1 ZBTB20 ZBTB25 ZBTB43 ZBTB7A ZBTB7B ZC3H12A ZC3H8 ZCCHC2 ZDHHC18 ZDHHC20 ZDHHC7 ZEB2 ZFAND3 ZFAND5 ZFAND6 ZFC3H1 ZFHX3 ZFP36 ZFP36L1 ZFYVE16 ZMIZ1 ZNF101 ZNF106 ZNF207 ZNF267 ZNF302 ZNF331 ZNF385A ZNF467 ZNF506 ZNF516 ZNF91 ZNFX1 ZNHIT1 ZRANB2 ZSWIM6 ZYX
Column: pnas.2221007120.sd02.xlsx-naïve_CD4_T_cells-gene
Caption: Dataset S02 (XLSX)  Click here for additional data file

Genes (1691): AAK1 AARSD1 ABHD5 ABI3 ABLIM1 ABRACL ABTB1 ACAP1 ACAP2 ACAT2 ACP1 ACSL1 ACSL4 ACTB ACTN4 ACTR2 ACTR3 ADA2 ADAM10 ADAM17 ADAP1 ADAP2 ADCY7 ADGRE2 ADGRE5 ADH5 ADISSP ADM ADPGK ADRB2 AFTPH AGO4 AGTPBP1 AGTRAP AHR AIF1 AKIRIN2 ALDH2 ALDH3B1 ALOX5 ALPK1 AMD1 AMPD2 ANAPC16 ANK3 ANKRD28 ANKRD36 ANKRD36B ANKRD36C ANP32A ANP32B ANP32E ANPEP ANXA1 ANXA2 ANXA2R ANXA4 ANXA5 AOAH AP1G1 AP1S2 AP2A1 AP3M2 AP5B1 APAF1 APBA2 APLP2 APOBEC3A APOBR APOLD1 APRT AQP3 AQP9 ARAP1 ARHGAP15 ARHGAP26 ARHGAP27 ARHGAP5 ARHGDIB ARHGEF11 ARHGEF40 ARID1A ARID3A ARID5B ARL4C ARL5B ARL8A ARL8B ARPC2 ARPC3 ARPC5 ARRB1 ARRB2 ARRDC2 ASAH1 ASAP1 ASGR1 ASPH ASXL1 ATAD2 ATF3 ATF4 ATG101 ATG16L2 ATG3 ATG7 ATOSB ATOX1 ATP11A ATP13A3 ATP5IF1 ATP5MC2 ATP5MC3 ATP5MG ATP6AP1 ATP6V0A1 ATP6V0B ATP6V0C ATP6V0D1 ATP6V0E2 ATP6V1A ATP6V1B2 ATP8B2 ATRAID AZI2 AZIN1 B4GALT5 BACH1 BAG6 BASP1 BAZ1A BAZ2B BBLN BCAS2 BCL10 BCL11A BCL11B BCL2 BCL2A1 BCL6 BCL9L BET1L BEX2 BEX5 BHLHE40 BICD2 BID BIN1 BLOC1S1 BLOC1S4 BLTP3B BLVRA BLVRB BMP2K BNIP2 BOLA3 BRI3 BST1 BST2 BTBD6 BTF3 BTG1 BTK BTN2A2 C11orf21 C11orf58 C12orf57 C16orf54 C19orf38 C19orf53 C1QBP C1orf162 C1orf21 C1orf56 C3AR1 C5AR1 C6orf62 C9orf72 CA5B CACUL1 CALHM6 CALM1 CALML4 CALR CAMK1 CAMK4 CAMKK2 CAMLG CAND1 CAP1 CAPG CAPNS1 CAPZA2 CARD16 CARHSP1 CASK CASP1 CASP10 CASP4 CAST CBFA2T3 CBX5 CCDC14 CCDC167 CCDC69 CCDC85B CCDC88A CCDC88B CCL20 CCL3 CCL3L1 CCL4 CCL4L2 CCND2 CCNL1 CCNY CCR1 CCR7 CCRL2 CCSER2 CD14 CD163 CD164 CD2 CD27 CD28 CD300A CD300E CD300LF CD302 CD33 CD36 CD3D CD3E CD3G CD40LG CD46 CD5 CD52 CD53 CD55 CD58 CD6 CD63 CD68 CD69 CD74 CD82 CD83 CD86 CD8A CD8B CD93 CD96 CD99 CDA CDC14A CDC42 CDC42EP2 CDC42EP3 CDC42SE2 CDC50A CDK4 CDKN1A CDKN1B CDKN1C CEBPA CEBPB CEBPD CEBPZOS CELF1 CENPM CEP170 CEP63 CEP68 CERT1 CFAP20 CFAP36 CFAP97 CFD CFLAR CFP CHCHD2 CHMP4B CHP1 CHST15 CHURC1 CIB1 CIITA CIMAP1B CIRBP CKAP2 CKAP4 CKS2 CLDND1 CLEC12A CLEC2D CLEC4A CLEC4E CLEC7A CLIC1 CLIC4 CLN5 CLTC CMIP CMPK1 CMPK2 CMTM6 CMTM8 CNPY3 CNST COLGALT1 COMMD6 COMT CORO1B CORO1C COTL1 COX11 COX6C COX7A2 COX7A2L COX7C COXFA4 COXFA4L3 CPEB2 CPEB4 CPPED1 CPQ CPVL CR1 CRBN CREB5 CREBZF CREG1 CRELD2 CRIP1 CSF1R CSF2RA CSF2RB CSF3R CSGALNACT2 CSRNP1 CST3 CSTA CTBP2 CTBS CTNNA1 CTSB CTSC CTSD CTSH CTSS CTSZ CUL2 CUTA CUX1 CWF19L2 CX3CR1 CXCL16 CXCL2 CXCL3 CXCL8 CXCR2 CXCR3 CXCR4 CXXC5 CYB5D1 CYB5R4 CYBA CYBB CYP1B1 CYRIA CYRIB CYTH4 CYTIP DAD1 DAPK1 DAPP1 DAZAP2 DBF4 DBNL DCXR DDAH2 DDX18 DDX24 DDX60L DENND10 DENND2D DENND3 DENND4B DENND5A DGCR6L DGKA DIAPH2 DICER1 DMXL2 DNAAF1 DNAJB1 DNAJC13 DNMT1 DNPH1 DOCK2 DOCK5 DOCK8 DOK3 DOT1L DPP4 DPP7 DPYD DPYSL2 DRAM1 DSE DTX3L DUSP1 DUSP16 DUSP22 DUSP3 DUSP4 DUSP6 DUT DYNLRB1 DYSF EDF1 EEF1A1 EEF1AKMT2 EEF1B2 EEF1D EEF1G EEF2 EEIG1 EEPD1 EFHD2 EGR1 EGR3 EHBP1L1 EHD1 EID1 EIF2AK2 EIF3D EIF3E EIF3F EIF3K EIF4A1 ELF2 EMC6 EMILIN2 EML4 ENTPD1 EP300 EPB41L3 EPC1 EPHA4 EPN1 ERBIN EREG ERGIC1 ERGIC2 ERH ERLEC1 ERP29 ETF1 ETS1 ETS2 EVI2A EVI5 EVL EXOSC6 EZR FAM107B FAM120A FAM53C FAR1 FAU FBLN5 FBXL5 FBXO32 FCER1G FCGR1A FCGR2A FCGR3A FCGR3B FCGRT FCMR FCN1 FES FEZ2 FFAR2 FGD2 FGD4 FGFBP2 FGL2 FGR FKBP11 FKBP15 FKBP5 FLNA FLOT2 FLT3LG FMNL1 FNDC3B FNIP1 FNIP2 FOLR3 FOS FOSB FOSL2 FOXO3 FOXP1 FPR1 FPR2 FRAT2 FRY FTH1 FTL FUS FXYD1 FXYD5 FYN G0S2 G3BP1 GAB2 GABARAP GADD45B GALNT1 GAPT GAS7 GASK1B GATA3 GATAD1 GBP2 GCA GCC2 GCH1 GCSAM GDI2 GIMAP1 GIMAP4 GIMAP5 GIMAP7 GIPC1 GK GLIPR2 GLRX GLT1D1 GLUL GLYR1 GMIP GNAI2 GNAQ GNB1 GNB2 GNB4 GNG10 GNG5 GNS GPBAR1 GPCPD1 GPR171 GPR174 GPR183 GPR84 GPRIN3 GPX4 GRB2 GRINA GRK2 GRK3 GRN GSPT1 GSTK1 GSTO1 GSTP1 GTF2B GTF2I GTF3A GTPBP8 GYPC GZMA GZMB GZMH GZMK H1-10 H1-2 H1-3 H1-4 H2AC11 H2AZ1 H2AZ2 H3-3A H3-3B H3C4 H4C3 HACD3 HAPLN3 HAPSTR1 HAUS3 HAX1 HBS1L HCAR2 HCAR3 HCK HCLS1 HDAC1 HDAC9 HELLS HELZ2 HERC5 HES1 HES4 HHEX HIF1A HINT1 HIPK3 HK1 HK3 HLA-A HLA-B HLA-DMA HLA-DMB HLA-DPA1 HLA-DPB1 HLA-DQA1 HLA-DQA2 HLA-DQB1 HLA-DRA HLA-DRB1 HLA-DRB5 HMGB1 HMGB2 HMGCR HMGN1 HMOX1 HNMT HNRNPA0 HNRNPA1 HNRNPDL HNRNPLL HOOK3 HRH2 HSBP1 HSH2D HSP90AB1 HSPA6 HSPA8 HSPE1 HVCN1 HYCC2 ICAM1 ICOS ID2 ID3 IDS IER2 IER3 IER5 IFI16 IFI30 IFI44 IFI44L IFI6 IFIH1 IFIT1 IFIT2 IFIT3 IFITM2 IFITM3 IFNGR1 IFNGR2 IGF2R IGFBP7 IGSF6 IKZF3 IL10RB IL13RA1 IL17RA IL18 IL1A IL1B IL1RN IL2RG IL32 IL6ST IL7R IMP3 IMPDH1 ING5 INPP4B INPP5D IPMK IQGAP1 IQSEC1 IRAG2 IRAK3 IRF7 IRF8 ISCA1 ISCU ISG15 ITGA5 ITGA6 ITGAM ITGAX ITGB1 ITGB2 ITGB7 ITK ITM2A ITPK1 ITPR2 ITPRID2 ITPRIP ITPRIPL2 ITSN2 JAK2 JAML JARID2 JMJD1C JUNB JUP KAT6B KCNE3 KCNJ2 KCTD12 KDM1B KDM4B KDM6B KIAA0513 KIAA0930 KIDINS220 KIF13A KIF20B KIF2A KLF10 KLF2 KLF3 KLF4 KLF7 KLHL2 KLHL36 KLRD1 KLRK1 KMT2A KMT2C KMT2D KRR1 KRT10 KRTCAP2 KTN1 KYNU LACTB LAIR1 LAMP1 LAMP2 LAMTOR1 LAMTOR4 LAP3 LAPTM4A LAPTM5 LASP1 LAT LAT2 LBH LBR LCK LCP1 LCP2 LDHA LDHB LEF1 LEPROT LEPROTL1 LFNG LGALS1 LGALS2 LGALS3 LGALS3BP LGALS9 LILRA1 LILRA2 LILRA5 LILRA6 LILRB1 LILRB2 LILRB3 LILRB4 LIME1 LINS1 LITAF LMAN1 LMNA LMO2 LMO4 LONRF1 LPAR6 LPCAT1 LPCAT2 LPGAT1 LRCH4 LRP1 LRRC25 LRRFIP1 LRRFIP2 LRRK2 LSM5 LSM7 LSP1 LST1 LTA4H LTB LTBR LY6E LY75 LY86 LYL1 LYN LYPLA1 LYST LYZ MACROH2A1 MAF MAFB MAFF MAFG MAL MAN1A1 MAN2A2 MAN2B1 MANBA MAP2K3 MAP3K11 MAP3K2 MAP3K20 MAP3K3 MAP3K8 MAPK1 MAPK14 MAPKAPK3 MARCKS MBOAT7 MBTPS1 MCL1 MCOLN1 MCTP1 MCTP2 MCUB MDFIC ME2 MED10 MED13L MED29 MEF2A MEF2C MEFV MEGF9 METRNL MFNG MFSD1 MGAT1 MIDN MIF MIS18BP1 MKNK1 MLLT3 MNDA MOB1A MOB3A MON2 MPC2 MPEG1 MPHOSPH10 MPHOSPH8 MPP1 MPRIP MRFAP1 MRPL32 MRPL33 MRPL34 MRPL57 MS4A6A MS4A7 MSN MSRB1 MSRB2 MT-ATP6 MT-CYB MT-ND1 MTERF4 MTF1 MTFP1 MTLN MTMR6 MTPN MTRFR MTSS1 MX1 MX2 MXD1 MYD88 MYL12A MYL12B MYO15B MYO1F MYO1G MYO9B MYOF MZT2A MZT2B NAAA NACA NACC2 NADK NAGA NAGK NAIP NAMPT NAP1L4 NAPA NBEAL2 NBN NBPF14 NBPF19 NCF1 NCF2 NCF4 NCK2 NCKAP1L NCOA4 NCOR2 NDFIP1 NDUFB8 NDUFB9 NDUFS5 NDUFV2 NEDD9 NFAM1 NFAT5 NFE2 NFE2L2 NFIL3 NFKB2 NFKBIA NFKBID NFKBIE NFKBIZ NGRN NIBAN1 NICOL1 NINJ1 NKG7 NLRP3 NMI NOL7 NOP53 NOSIP NOTCH1 NOTCH2 NPC2 NPL NPM1 NPTN NR4A1 NR4A3 NRGN NRIP1 NSA2 NSD3 NSMCE3 NT5C2 NTMT1 NUCLEOLIN NUDCD2 NUDT16 NUMB NUP214 NUP58 NXF1 OAS1 OAS2 OAS3 OASL OAZ1 OAZ2 OCIAD2 ODC1 ODF2L OGFRL1 OLR1 OPTN ORMDL1 OS9 OSCAR OSM OST4 OTUD1 OXNAD1 P2RX1 P2RX4 P2RX7 P2RY10 P2RY13 P2RY8 PACSIN2 PAFAH1B3 PAG1 PAK1 PARP14 PARP9 PARVG PASK PBDC1 PBXIP1 PCBP1 PCED1B PCM1 PCSK1N PDCD4 PDCD6IP PDCD7 PDE3B PDLIM7 PEBP1 PECAM1 PELI1 PET100 PFDN1 PFDN2 PFKFB3 PGD PGM2L1 PHACTR1 PHB2 PHF1 PHF20L1 PHF21A PHLDA2 PIAS1 PICALM PIK3AP1 PIK3IP1 PIK3R1 PILRA PITPNA PKN1 PKN2 PLAAT4 PLAGL2 PLAUR PLBD1 PLCB2 PLEC PLEK PLEKHF2 PLEKHO2 PLIN3 PLP2 PLSCR1 PLXDC2 PLXNB2 PLXNC1 PMAIP1 PNPLA8 PNRC1 POLK POLR1D POU2F2 PPA1 PPCDC PPDPF PPIA PPIB PPIF PPIG PPM1F PPP1CA PPP1R15A PPP1R15B PPP1R18 PPP1R2 PPP1R35 PPP1R9B PPP2R1A PPP2R5C PPT1 PRAM1 PRCP PRDX1 PRDX2 PRELID1 PRKACA PRKAG2 PRKAR1A PRKCA PRKCB PRKCD PRKCQ PRMT2 PRMT2IP PROK2 PRPF19 PRR13 PRR14L PSAP PSIP1 PSMA4 PSMG2 PSTPIP2 PTAFR PTCD3 PTEN PTGES3 PTGIR PTGS2 PTK2B PTMA PTP4A2 PTPN12 PTPN18 PTPN6 PTPN7 PTPRC PTPRE PTPRJ PTTG1 PTX3 PURA PURB PYCARD PYGL PYM1 QKI QPCT RAB10 RAB11FIP1 RAB1A RAB24 RAB27A RAB31 RAB32 RAB3D RAB5IF RAB7A RAB8A RABGEF1 RAC1 RACK1 RAF1 RALB RAN RANBP1 RAP1B RAPGEF2 RAPGEF6 RARA RASA2 RASGEF1B RASGRP1 RASGRP4 RASSF2 RASSF4 RASSF5 RB1CC1 RBM3 RBM38 RBM4 RBM47 RBM8A RBMX RBP7 RC3H1 RCAN3 RCOR1 REEP5 RELT REX1BD REXO2 RFLNB RGCC RGS1 RGS10 RGS18 RGS19 RGS2 RHBDF2 RHOB RHOC RHOH RHOQ RHOT1 RICTOR RIN2 RIN3 RIPK2 RNASE2 RNASE6 RNASEK RNF126 RNF13 RNF130 RNF141 RNF144B RNF149 RNF19A RNF19B RNF213 RNF214 RNF216 RNF24 RNMT RNPEP RNPS1 ROCK1 RORA RP2 RPA3 RPAIN RPL10 RPL10A RPL11 RPL12 RPL13 RPL13A RPL14 RPL15 RPL17 RPL18 RPL18A RPL19 RPL21 RPL22 RPL22L1 RPL23A RPL24 RPL26 RPL27 RPL27A RPL28 RPL29 RPL3 RPL30 RPL31 RPL32 RPL34 RPL35 RPL35A RPL36 RPL36A RPL36AL RPL37 RPL37A RPL38 RPL39 RPL4 RPL41 RPL5 RPL6 RPL7 RPL7A RPL8 RPL9 RPLP0 RPLP1 RPLP2 RPN1 RPP21 RPP38 RPS10 RPS12 RPS13 RPS14 RPS15 RPS15A RPS16 RPS18 RPS19 RPS2 RPS20 RPS21 RPS23 RPS24 RPS25 RPS26 RPS27 RPS27A RPS28 RPS29 RPS3 RPS3A RPS4X RPS5 RPS6 RPS6KA1 RPS7 RPS8 RPS9 RPSA RRAS RRBP1 RRP12 RRP15 RSAD2 RSBN1 RSL1D1 RSL24D1 RTN3 RTN4 RXRA S100A11 S100A12 S100A6 S100A8 S100A9 S1PR1 S1PR4 SAMD9L SAMSN1 SAP18 SARAF SASH3 SAT1 SBDS SC5D SCARB2 SCIMP SCML4 SCO2 SCPEP1 SDCBP SDHD SEC14L1 SEC22B SEC62 SECTM1 SELENOH SELENOK SELENOM SELENOW SEM1 SEMA4A SEPTIN1 SEPTIN6 SERINC5 SERPINA1 SERPINB1 SERPINB6 SERPINB8 SERPINB9 SERTAD2 SESN3 SESTD1 SET SETX SF1 SF3B5 SFT2D1 SFXN1 SGK1 SH2B3 SH2D1A SH2D3C SH3BGRL SH3BP1 SH3BP2 SH3GLB1 SH3YL1 SHKBP1 SHOC2 SHTN1 SIDT2 SIGIRR SIGLEC1 SIGLEC10 SIGLEC14 SINHCAF SIPA1 SIPA1L1 SIRPA SIRPB1 SIT1 SIVA1 SKAP1 SKAP2 SKP1 SLA SLAMF1 SLAMF7 SLC11A1 SLC12A6 SLC12A9 SLC15A3 SLC15A4 SLC16A3 SLC16A6 SLC24A4 SLC25A37 SLC27A3 SLC2A6 SLC31A2 SLC38A1 SLC43A2 SLC43A3 SLC4A7 SLC6A6 SLC7A6 SLC7A7 SLC8A1 SMAD7 SMAP1 SMAP2 SMC3 SMCO4 SMDT1 SMIM14 SNAP23 SNN SNRPD2 SNRPD3 SNRPF SNRPG SNRPN SNU13 SNW1 SNX10 SNX18 SOCS3 SOD1 SOD2 SORT1 SOS2 SOX4 SP110 SPAG9 SPCS2 SPECC1 SPG11 SPI1 SPN SPOCK2 SPOPL SPPL2A SPTAN1 SPTLC2 SQSTM1 SRGAP2 SRGN SRM SRP14 SRRM1 SRRT SRSF10 SRSF2 SRSF7 SS18L2 SSBP1 SSR2 SSR4 ST13 ST3GAL5 ST8SIA1 ST8SIA4 STAB1 STAT1 STAT2 STAT6 STEAP4 STK10 STK17A STK40 STMN3 STOM STT3B STX11 STX3 STX7 STXBP2 SUB1 SUGT1 SULT1A1 SUMO2 SUSD3 SUSD6 SVIP SWAP70 SYK SYNE2 SYNGR2 TACC1 TALDO1 TANK TAOK1 TAOK3 TASL TBC1D4 TBC1D9 TBCA TBCC TBK1 TBL1X TBL1XR1 TBXAS1 TC2N TCF4 TCF7 TCF7L2 TCIRG1 TECR TENT5A TENT5C TES TESPA1 TET2 TET3 TFEB TFEC TGFBI THEM4 THEMIS THEMIS2 THOC1 THOC2 THOC3 THUMPD1 TIGIT TIMP1 TIMP2 TK2 TKT TLE5 TLN1 TLR1 TLR2 TLR4 TLR8 TMA7 TMC6 TMEM127 TMEM14B TMEM154 TMEM170B TMEM176B TMEM204 TMEM205 TMEM230 TMEM238 TMEM243 TMEM33 TMEM35B TMEM88 TMEM91 TMSB10 TMSB4X TMT1A TNF TNFAIP2 TNFAIP6 TNFRSF1A TNFRSF1B TNFRSF25 TNFRSF4 TNFSF10 TNFSF13 TNFSF13B TNIK TOB1 TOM1 TOMM20 TOMM7 TPM3 TPP1 TPT1 TRABD2A TRADD TRAF3IP3 TRAPPC2B TRAPPC5 TRAPPC6A TRAT1 TREM1 TRIB1 TRIM22 TRIM25 TRIM38 TRIOBP TRIR TRMT10C TRMT112 TSC22D3 TSEN34 TSHZ2 TSPAN18 TSPO TSTD1 TTC39C TTLL3 TUBA1B TUBA4A TUT4 TUT7 TXLNG TXNRD1 TYK2 TYMP TYROBP UBC UBE2D1 UBE2D2 UBE2J1 UBE2L6 UBE2N UBE2R2 UBE2W UBTF UBXN1 UFC1 ULK1 UNC119 UNC93B1 UQCRB UQCRFS1 UQCRH USP14 USP15 USP32 USP36 USP4 UVRAG UXT VAMP3 VAMP5 VASP VAV1 VAV3 VCAN VCL VEGFA VMP1 VNN2 VPS28 VSIR WARS1 WAS WASHC2C WASHC3 WASHC4 WDFY2 WDFY3 WDR11 WEE1 WSB1 WWP1 WWP2 XAF1 YBX3 YEATS4 YIPF5 YTHDF3 YWHAQ ZAP70 ZBTB43 ZBTB7A ZC3H12A ZC3H12D ZC3H8 ZCCHC2 ZDHHC7 ZEB2 ZFAND5 ZFC3H1 ZFHX3 ZFP36 ZFP36L1 ZFP36L2 ZFR ZFYVE16 ZMIZ1 ZNF101 ZNF106 ZNF267 ZNF331 ZNF385A ZNF428 ZNF430 ZNF467 ZNF516 ZNF655 ZNF791 ZNF831 ZNRD2 ZRANB2 ZSCAN18 ZSWIM6 ZYX
Column: pnas.2221007120.sd02.xlsx-Th1-gene
Caption: Dataset S02 (XLSX)  Click here for additional data file

Paper: PMC10293805 (part 2 of 24)
